Paper: PMC4265675
Gene lists read by software from the paper's tables and supplementary files (Rummagene). Names were converted to human gene symbols, whatever the organism studied; row order is not kept.

Column: supp_28.24.2712_Supplemental_Datasets.xlsx-1-Unnamed_1
Caption: Supplemental Material
Genes (36): H3C11, H2AC15, H1-1, H3C8, H2BC12, H2AC17, H2BC11, H1-2, H4C3, H2BC3, H1-4, H2BC14, H2BC5, H3C3, H3C7, H4C11, H2AC6, H2AC13, H2AC16, H3C2, H2BC9, H2AC14, H4C13, H2AC25, H4C8, H4C4, H1-3, H2BC21, H2AC4, H2BC17, H3C1, H4C2, H2BC15, H2AC8, H1-5, H3C6

Column: supp_28.24.2712_Supplemental_Datasets.xlsx-2-Unnamed_3
Caption: Supplemental Material
Genes (9): H2BC5, H2AC25, H2BC15, H2BC11, H4C8, H2BC12, H4C16, H2BC21, H2AC6

Column: supp_28.24.2712_Supplemental_Datasets.xlsx-3-Supplementary_Dataset_3_Histone_genes_analyzed_in_Figure_1D-E_and_Figure_3C; supp_28.24.2712_Supplemental_Datasets.xlsx-3-Unnamed_2
Caption: Supplemental Material
Genes (7): H2BC15, H2AC6, H2BC5, H4C8, H4C16, H2BC12, H2BC11

Column: supp_28.24.2712_Supplemental_Datasets.xlsx-3-Unnamed_1
Caption: Supplemental Material
Genes (23): H3C10, H2AC15, H3C6, H2AC21, H2BC17, H2BC13, H2BC9, H3C3, H1-1, H3C2, H3C1, H1-4, H2AC17, H2BC3, H2AC18, H2AC16, H2AC4, H3C11, H4C4, H1-2, H3C7, H2BC26, H4C13

Column: supp_28.24.2712_Supplemental_Datasets.xlsx-3-Unnamed_3
Caption: Supplemental Material
Genes (24): H3C1, H2BC17, H2BC9, H2AC7, H3C3, H2BC26, H2BC3, H2AC16, H3C7, H3C6, H1-1, H2AC18, H4C4, H1-2, H3C11, H3C2, H2AC21, H3C10, H2AC4, H4C13, H2AC17, H2BC13, H2AC15, H1-4
